Source: Rummagene, which extracts columns of genes from supplementary tables. Genes are given as human symbols even where the study used another organism, and not in the table's order.

Genes (412): AADAC ABAT ABCB11 ABCB4 ABLIM3 ACACB ACADSB ACOT1 ACOT12 ACSF2 ACSL3 ACSM2A ACSM2B ACSS2 ACY3 ADAM19 ADAMTS9 ADGRG2 ADH1C ADH6 AFM AGR2 AGXT2 AKR1D1 ALDH1L1 ALDH5A1 ALDH8A1 ALDOB AMDHD1 AMHR2 ANGPTL3 ANXA13 AOC3 AQP11 AQP7 AREG ARG1 ARHGDIB ASB9 ASPDH ATP6V0E2 BAAT BAIAP2L2 BAIAP3 BATF BHMT BTBD19 C4BPB C6 CAPN8 CBR1 CCDC69 CCL20 CCL23 CCN2 CCND1 CD24 CD244 CD4 CDH10 CDKN1C CDKN2B CDO1 CEACAM1 CEACAM6 CFHR1 CFHR2 CHAD CHST13 CLCNKA CLDN14 CLDN19 CLRN3 CNTNAP1 COL11A1 COL22A1 CP CPN2 CPS1 CPT1A CX3CL1 CXCL12 CYP21A2 CYP26A1 CYP26B1 CYP27A1 CYP2A6 CYP2S1 CYP3A4 CYP3A43 CYP3A7 CYP4A11 CYP4F3 CYP7A1 CYP8B1 DACT2 DCDC2 DDIT4L DEFA4 DEFB1 DEPDC1B DGAT2 DHRS3 DIO1 DOC2A DPYS DUOX1 DUSP4 DUSP5 DUSP6 ECM2 EEPD1 EHHADH ELF3 ELOVL5 EML6 ENPP2 EPHA2 EPHX2 ERAP2 ERRFI1 ESPL1 ETNK2 ETV4 ETV5 EVA1A F11 F12 F7 FABP1 FABP3 FABP6 FADS6 FAM20C FAM89A FAM9A FCGR2B FCRLA FETUB FGF19 FMO1 FMO4 FNDC5 FOS FOXP3 FTCD GALK1 GALM GAS2 GATM GC GCNT1 GCNT3 GDF15 GHRHR GLYATL1 GNMT GPAT3 GPD1 GPER1 GPLD1 GPR88 GPT GRAMD1B GSAP GSTM1 GSTM2 GSTM4 GYS2 H2AC25 HAAO HADH HAL HAMP HAO2 HCAR2 HCAR3 HEPACAM2 HJV HKDC1 HMGCS1 HMGCS2 HOGA1 HOXA1 HP HPD HPR HSD17B2 HSD17B6 HSD3B7 HSPA6 HTR3B ICAM1 ID1 IER3 IFFO1 IGFBP3 IGFBP5 IKBKG IL11RA IL17RB IL17RE IL2RG IL33 IMPDH1 INPP1 INTS6L IRAG2 ISX ITGAL ITIH3 ITLN1 KANK4 KCNJ13 KCNJ16 KCTD12 KHK KLB KLHL29 KLKB1 KNG1 KRT18 LAPTM4B LBHD1 LBP LCN12 LDHD LGALS2 LGSN LIN28A LOXL4 LPAR1 LPAR6 LRRC20 LSS MAB21L4 MAFF MAOB MAP7D2 MASP2 MAT1A MCC MISP3 MLXIPL MMP1 MMP11 MOCOS MOGAT3 MR1 MRO MTR MYH4 MYOM1 NAT8 NDRG2 NES NEU4 NHERF4 NMUR1 NPTXR NR0B2 NREP NUGGC NYNRIN OGDHL ONECUT2 OSBP2 OSGIN1 OSR1 OTC OTULINL OXER1 PALM PALM3 PALMD PBLD PCSK9 PCYT1B PDE6A PDK4 PDZK1 PECR PFKFB1 PFKFB3 PHLDA1 PIPOX PKLR PLA2G4A PLK3 PPP1R3C PRODH PSAPL1 PTPRZ1 RAB26 RAB3B RASSF4 RDH16 RGS2 RHBG ROS1 RTL9 RTN4RL2 RTP3 S100P SCN4A SCN7A SCN9A SDCBP2 SDSL SEMA3C SEMA3D SERINC2 SERPINA10 SERPINA12 SERPINB9 SERPIND1 SERPINE1 SFRP1 SFXN3 SGIP1 SGK1 SGK2 SHANK3 SHH SHMT1 SI SLC10A1 SLC16A10 SLC22A15 SLC22A25 SLC22A7 SLC22A9 SLC23A1 SLC25A12 SLC25A18 SLC26A1 SLC38A4 SLC45A4 SLC51A SLC51B SLC5A9 SLC6A12 SLC6A19 SLCO4C1 SMLR1 SMPX SMYD3 SOCS1 SORBS2 SORD SPOCK2 SPRED1 SPRED2 SPRY1 SPRY2 SPRY4 SPTLC3 SSC4D SSTR1 STAMBPL1 SULT2A1 SUSD3 SYNE2 SYT7 TAT TCEA2 TCEA3 TCIM TDO2 TEF TENM1 TFF1 TFR2 TGFB2 TGFBI TGM2 THBS1 TM4SF18 TMC5 TMC6 TMC7 TMEM14A TMEM255A TMT1A TMT1B TNFAIP8 TNFSF10 TOX3 TRIM50 TRNP1 TSPAN33 TTPA UAP1L1 UBE2L6 UGT2A3 UGT2B11 UGT2B28 UGT2B4 UPP1 UROC1 USP6NL VCAM1 VCAN VSIG10L VSIR VSNL1 VWCE WNT4 XK XPNPEP2 ZDHHC19 ZNF703
Column: 42003_2018_15_MOESM3_ESM.xlsx-A_WT_trt_vs_unt-ensembl_ID
Caption: The global response to FXR activation was maintained in NR**1**  Supplementary Data 1

Genes (413): AADAC ABAT ABCB11 ABCB4 ABLIM3 ACACB ACADSB ACOT1 ACOT12 ACSF2 ACSL3 ACSM2A ACSM2B ACSS2 ACY3 ADAM19 ADAMTS9 ADGRG2 ADH1C ADH6 AFM AGR2 AGXT2 AKR1D1 ALDH1L1 ALDH5A1 ALDH8A1 ALDOB AMDHD1 AMHR2 ANGPTL3 ANXA13 AOC3 AQP11 AQP7 AREG ARG1 ARHGDIB ASB9 ASPDH ATP6V0E2 BAAT BAIAP2L2 BAIAP3 BATF BHMT BTBD19 C4BPB C6 CAPN8 CBR1 CCDC69 CCL20 CCL23 CCN2 CCND1 CD24 CD244 CD4 CDH10 CDKN1C CDKN2B CDO1 CEACAM1 CEACAM6 CFHR1 CFHR2 CHAD CHST13 CLCNKA CLDN14 CLDN19 CLRN3 CNTNAP1 COL11A1 COL22A1 CP CPN2 CPS1 CPT1A CX3CL1 CXCL12 CYP21A2 CYP26A1 CYP26B1 CYP27A1 CYP2A6 CYP2B6 CYP2S1 CYP3A4 CYP3A43 CYP3A7 CYP4A11 CYP4F3 CYP7A1 CYP8B1 DACT2 DCDC2 DDIT4L DEFA4 DEFB1 DEPDC1B DGAT2 DHRS3 DIO1 DOC2A DPYS DUOX1 DUSP4 DUSP5 DUSP6 ECM2 EEPD1 EHHADH ELF3 ELOVL5 EML6 ENPP2 EPHA2 EPHX2 ERAP2 ERRFI1 ESPL1 ETNK2 ETV4 ETV5 EVA1A F11 F12 F7 FABP1 FABP3 FABP6 FADS6 FAM20C FAM89A FAM9A FCGR2B FCRLA FETUB FGF19 FMO1 FMO4 FNDC5 FOS FOXP3 FTCD GALK1 GALM GAS2 GATM GC GCNT1 GCNT3 GDF15 GHRHR GLYATL1 GNMT GPAT3 GPD1 GPER1 GPLD1 GPR88 GPT GRAMD1B GSAP GSTM1 GSTM2 GSTM4 GYS2 H2AC25 HAAO HADH HAL HAMP HAO2 HCAR2 HCAR3 HEPACAM2 HJV HKDC1 HMGCS1 HMGCS2 HOGA1 HOXA1 HP HPD HPR HSD17B2 HSD17B6 HSD3B7 HSPA6 HTR3B ICAM1 ID1 IER3 IFFO1 IGFBP3 IGFBP5 IKBKG IL11RA IL17RB IL17RE IL2RG IL33 IMPDH1 INPP1 INTS6L IRAG2 ISX ITGAL ITIH3 ITLN1 KANK4 KCNJ13 KCNJ16 KCTD12 KHK KLB KLHL29 KLKB1 KNG1 KRT18 LAPTM4B LBHD1 LBP LCN12 LDHD LGALS2 LGSN LIN28A LOXL4 LPAR1 LPAR6 LRRC20 LSS MAB21L4 MAFF MAOB MAP7D2 MASP2 MAT1A MCC MISP3 MLXIPL MMP1 MMP11 MOCOS MOGAT3 MR1 MRO MTR MYH4 MYOM1 NAT8 NDRG2 NES NEU4 NHERF4 NMUR1 NPTXR NR0B2 NREP NUGGC NYNRIN OGDHL ONECUT2 OSBP2 OSGIN1 OSR1 OTC OTULINL OXER1 PALM PALM3 PALMD PBLD PCSK9 PCYT1B PDE6A PDK4 PDZK1 PECR PFKFB1 PFKFB3 PHLDA1 PIPOX PKLR PLA2G4A PLK3 PPP1R3C PRODH PSAPL1 PTPRZ1 RAB26 RAB3B RASSF4 RDH16 RGS2 RHBG ROS1 RTL9 RTN4RL2 RTP3 S100P SCN4A SCN7A SCN9A SDCBP2 SDSL SEMA3C SEMA3D SERINC2 SERPINA10 SERPINA12 SERPINB9 SERPIND1 SERPINE1 SFRP1 SFXN3 SGIP1 SGK1 SGK2 SHANK3 SHH SHMT1 SI SLC10A1 SLC16A10 SLC22A15 SLC22A25 SLC22A7 SLC22A9 SLC23A1 SLC25A12 SLC25A18 SLC26A1 SLC38A4 SLC45A4 SLC51A SLC51B SLC5A9 SLC6A12 SLC6A19 SLCO4C1 SMLR1 SMPX SMYD3 SOCS1 SORBS2 SORD SPOCK2 SPRED1 SPRED2 SPRY1 SPRY2 SPRY4 SPTLC3 SSC4D SSTR1 STAMBPL1 SULT2A1 SUSD3 SYNE2 SYT7 TAT TCEA2 TCEA3 TCIM TDO2 TEF TENM1 TFF1 TFR2 TGFB2 TGFBI TGM2 THBS1 TM4SF18 TMC5 TMC6 TMC7 TMEM14A TMEM255A TMT1A TMT1B TNFAIP8 TNFSF10 TOX3 TRIM50 TRNP1 TSPAN33 TTPA UAP1L1 UBE2L6 UGT2A3 UGT2B11 UGT2B28 UGT2B4 UPP1 UROC1 USP6NL VCAM1 VCAN VSIG10L VSIR VSNL1 VWCE WNT4 XK XPNPEP2 ZDHHC19 ZNF703
Column: 42003_2018_15_MOESM3_ESM.xlsx-A_WT_trt_vs_unt-symbol
Caption: The global response to FXR activation was maintained in NR**1**  Supplementary Data 1

Genes (385): ABAT ABCB11 ABCB4 ABCC6 ABCG5 ABCG8 ABLIM3 ACACB ACADSB ACOT12 ACSF2 ACSL3 ACSM2A ACSM2B ACSS2 ACY3 ADAM19 ADAMTS9 ADH1C ADH6 AFM AGR2 AGR3 AGXT2 AKR1B10 AKR1D1 ALDH1L1 ALDH5A1 ALDH8A1 ALDOB AMDHD1 AMHR2 ANXA13 AOC3 AQP7 AREG ARG1 ARHGDIB ARMC12 ASB9 BAAT BAIAP3 BATF BHMT C1QL2 C4BPB C6 CAPN8 CCDC69 CCL20 CCL23 CCN2 CCND1 CD24 CD244 CDKN1C CDKN2B CDO1 CEACAM1 CEACAM6 CFHR1 CFHR2 CHAD CHST13 CLDN14 CLDN19 CLEC10A CLRN3 CNTNAP1 COL11A1 COL22A1 CP CPN2 CPS1 CPT1A CX3CL1 CXCL12 CYP26A1 CYP26B1 CYP2A6 CYP2S1 CYP3A43 CYP4A11 CYP4F3 CYP7A1 DACT2 DCDC2 DDIT4L DEFA4 DEFB1 DEPDC1B DHRS3 DIO1 DOC2A DPYS DQX1 DUOX1 DUSP4 DUSP5 DUSP6 E2F1 ECT2 EHHADH ELF3 ELOVL5 ELOVL6 EML6 EPHA2 EPHX2 ERRFI1 ESPL1 ETV4 ETV5 EVA1A F12 F7 FABP1 FABP6 FADS6 FAM89A FAM9A FBP1 FCGR2B FCRLA FETUB FGF19 FLVCR2 FMO1 FMO4 FOS FOSL1 FOXP3 FTCD FYB2 GALK1 GALM GALNT5 GAS2 GATM GBP3 GCNT1 GCNT3 GDF15 GHRHR GJB2 GNMT GOLGA8Q GPAT3 GPD1 GPER1 GPLD1 GPR88 GPT GRAMD1B GSAP GSTM1 GSTM2 GSTM4 GYS2 H2AC25 HAAO HADH HAL HAO2 HCAR2 HCAR3 HEPACAM2 HJV HKDC1 HMGCS2 HOXA1 HP HPR HSD17B2 HSD17B6 HSD3B7 HSPA6 HTR3B ICAM1 ID1 IER3 IGFBP3 IGFBP5 IL11RA IL17RB IL17RE INPP1 INTS6L IRAG2 ISX ITGAL ITIH3 ITLN1 IVNS1ABP KANK4 KCNJ13 KCNJ16 KHK KLB KLHL29 KLKB1 KNG1 KRT18 LAPTM4B LBHD1 LCN12 LDHD LEAP2 LGSN LIN28A LIN28B LOXL4 LPAR1 LPAR6 LPIN3 LRRC20 LSS MAB21L4 MAFF MAOB MAP7D2 MCC MLXIPL MMP1 MOCOS MOGAT3 MPP1 MR1 MRO MYADM MYC MYH4 NAT8 NES NEU4 NHERF4 NMUR1 NR0B2 NRGN NUGGC NYNRIN OGDHL ONECUT2 OSBP2 OSGIN1 OSR1 OTC OTULINL OXER1 PALM3 PALMD PBLD PCSK9 PCYT1B PDE6A PDK4 PDLIM2 PDZK1 PECR PFKFB1 PFKFB3 PHLDA1 PIPOX PKLR PMAIP1 PPP1R3C PRODH PRRT2 PSAPL1 PTPRZ1 RAB26 RAB3B RAB5IF RASA4 RASA4B RDH16 RGS2 RHBG ROS1 RTL9 RTP3 S100P SCN4A SCN7A SCN9A SDSL SEMA3C SEMA3D SERPINA12 SERPINB9 SERPIND1 SERPINE1 SFXN3 SGK1 SH3RF2 SHANK3 SHH SHMT1 SI SLC10A1 SLC16A10 SLC22A15 SLC22A25 SLC22A7 SLC22A9 SLC23A1 SLC25A12 SLC25A18 SLC25A27 SLC26A1 SLC26A3 SLC2A9 SLC38A4 SLC45A4 SLC51A SLC51B SLC5A9 SLC6A12 SLC6A19 SLCO4C1 SMLR1 SMPX SMYD3 SOCS1 SORBS2 SORD SOX9 SPOCK2 SPRED1 SPRED2 SPRY1 SPRY2 SPRY4 SPTLC3 SSC4D SSTR1 STOX1 SULT2A1 SYNE2 TAFA4 TAT TCEA2 TCEA3 TCIM TDO2 TENM1 TFF1 TFR2 TGFB2 TGFBI TGM2 THBS1 THSD4 TINAGL1 TM4SF18 TMC5 TMC6 TMC7 TMEM255A TMT1A TMT1B TNFAIP8 TNFSF10 TOX3 TRNP1 TTPA UGT2A3 UGT2B10 UGT2B17 UGT2B4 UPP1 UROC1 USP6NL VAMP5 VCAM1 VIPR2 VSIG10L VSIR VSNL1 VWCE WNT4 XK XPNPEP2 ZDHHC19 ZNF703
Column: 42003_2018_15_MOESM3_ESM.xlsx-B_R436H_trt_vs_unt-ensembl_ID
Caption: The global response to FXR activation was maintained in NR**1**  Supplementary Data 1

Genes (386): ABAT ABCB11 ABCB4 ABCC6 ABCG5 ABCG8 ABLIM3 ACACB ACADSB ACOT12 ACSF2 ACSL3 ACSM2A ACSM2B ACSS2 ACY3 ADAM19 ADAMTS9 ADH1C ADH6 AFM AGR2 AGR3 AGXT2 AKR1B10 AKR1D1 ALDH1L1 ALDH5A1 ALDH8A1 ALDOB AMDHD1 AMHR2 ANXA13 AOC3 AQP7 AREG ARG1 ARHGDIB ARMC12 ASB9 BAAT BAIAP3 BATF BHMT C1QL2 C4BPB C6 CAPN8 CCDC69 CCL20 CCL23 CCN2 CCND1 CD24 CD244 CDKN1C CDKN2B CDO1 CEACAM1 CEACAM6 CFHR1 CFHR2 CHAD CHST13 CLDN14 CLDN19 CLEC10A CLRN3 CNTNAP1 COL11A1 COL22A1 CP CPN2 CPS1 CPT1A CX3CL1 CXCL12 CYP26A1 CYP26B1 CYP2A6 CYP2B6 CYP2S1 CYP3A43 CYP4A11 CYP4F3 CYP7A1 DACT2 DCDC2 DDIT4L DEFA4 DEFB1 DEPDC1B DHRS3 DIO1 DOC2A DPYS DQX1 DUOX1 DUSP4 DUSP5 DUSP6 E2F1 ECT2 EHHADH ELF3 ELOVL5 ELOVL6 EML6 EPHA2 EPHX2 ERRFI1 ESPL1 ETV4 ETV5 EVA1A F12 F7 FABP1 FABP6 FADS6 FAM89A FAM9A FBP1 FCGR2B FCRLA FETUB FGF19 FLVCR2 FMO1 FMO4 FOS FOSL1 FOXP3 FTCD FYB2 GALK1 GALM GALNT5 GAS2 GATM GBP3 GCNT1 GCNT3 GDF15 GHRHR GJB2 GNMT GOLGA8Q GPAT3 GPD1 GPER1 GPLD1 GPR88 GPT GRAMD1B GSAP GSTM1 GSTM2 GSTM4 GYS2 H2AC25 HAAO HADH HAL HAO2 HCAR2 HCAR3 HEPACAM2 HJV HKDC1 HMGCS2 HOXA1 HP HPR HSD17B2 HSD17B6 HSD3B7 HSPA6 HTR3B ICAM1 ID1 IER3 IGFBP3 IGFBP5 IL11RA IL17RB IL17RE INPP1 INTS6L IRAG2 ISX ITGAL ITIH3 ITLN1 IVNS1ABP KANK4 KCNJ13 KCNJ16 KHK KLB KLHL29 KLKB1 KNG1 KRT18 LAPTM4B LBHD1 LCN12 LDHD LEAP2 LGSN LIN28A LIN28B LOXL4 LPAR1 LPAR6 LPIN3 LRRC20 LSS MAB21L4 MAFF MAOB MAP7D2 MCC MLXIPL MMP1 MOCOS MOGAT3 MPP1 MR1 MRO MYADM MYC MYH4 NAT8 NES NEU4 NHERF4 NMUR1 NR0B2 NRGN NUGGC NYNRIN OGDHL ONECUT2 OSBP2 OSGIN1 OSR1 OTC OTULINL OXER1 PALM3 PALMD PBLD PCSK9 PCYT1B PDE6A PDK4 PDLIM2 PDZK1 PECR PFKFB1 PFKFB3 PHLDA1 PIPOX PKLR PMAIP1 PPP1R3C PRODH PRRT2 PSAPL1 PTPRZ1 RAB26 RAB3B RAB5IF RASA4 RASA4B RDH16 RGS2 RHBG ROS1 RTL9 RTP3 S100P SCN4A SCN7A SCN9A SDSL SEMA3C SEMA3D SERPINA12 SERPINB9 SERPIND1 SERPINE1 SFXN3 SGK1 SH3RF2 SHANK3 SHH SHMT1 SI SLC10A1 SLC16A10 SLC22A15 SLC22A25 SLC22A7 SLC22A9 SLC23A1 SLC25A12 SLC25A18 SLC25A27 SLC26A1 SLC26A3 SLC2A9 SLC38A4 SLC45A4 SLC51A SLC51B SLC5A9 SLC6A12 SLC6A19 SLCO4C1 SMLR1 SMPX SMYD3 SOCS1 SORBS2 SORD SOX9 SPOCK2 SPRED1 SPRED2 SPRY1 SPRY2 SPRY4 SPTLC3 SSC4D SSTR1 STOX1 SULT2A1 SYNE2 TAFA4 TAT TCEA2 TCEA3 TCIM TDO2 TENM1 TFF1 TFR2 TGFB2 TGFBI TGM2 THBS1 THSD4 TINAGL1 TM4SF18 TMC5 TMC6 TMC7 TMEM255A TMT1A TMT1B TNFAIP8 TNFSF10 TOX3 TRNP1 TTPA UGT2A3 UGT2B10 UGT2B17 UGT2B4 UPP1 UROC1 USP6NL VAMP5 VCAM1 VIPR2 VSIG10L VSIR VSNL1 VWCE WNT4 XK XPNPEP2 ZDHHC19 ZNF703
Column: 42003_2018_15_MOESM3_ESM.xlsx-B_R436H_trt_vs_unt-symbol
Caption: The global response to FXR activation was maintained in NR**1**  Supplementary Data 1

Genes (35): ABCB11 ADH1C BHMT COL11A1 CYP26A1 CYP26B1 CYP7A1 DACT2 FABP1 FCRLA GYS2 H2AC25 HOXA1 IGFBP3 ISX KAZN KNG1 LEAP2 LRAT MBL2 MYH4 NAT8 NR0B2 OSGIN1 PDE11A PFKFB1 PTGIS SDSL SLC51B SLC6A12 TAT TGFB2 TGM2 UROC1 XYLT1
Column: 42003_2018_15_MOESM3_ESM.xlsx-C_KO_trt_vs_unt-ensembl_ID
Caption: The global response to FXR activation was maintained in NR**1**  Supplementary Data 1

Genes (36): ABCB11 ADH1C BHMT COL11A1 CYP26A1 CYP26B1 CYP2B6 CYP7A1 DACT2 FABP1 FCRLA GYS2 H2AC25 HOXA1 IGFBP3 ISX KAZN KNG1 LEAP2 LRAT MBL2 MYH4 NAT8 NR0B2 OSGIN1 PDE11A PFKFB1 PTGIS SDSL SLC51B SLC6A12 TAT TGFB2 TGM2 UROC1 XYLT1
Column: 42003_2018_15_MOESM3_ESM.xlsx-C_KO_trt_vs_unt-symbol
Caption: The global response to FXR activation was maintained in NR**1**  Supplementary Data 1

Genes (10): ABCB11 CYP51A1 FOXP3 GAST LCN9 PFKFB1 PRODH2 SPAG4 TNFSF14 UROC1
Column: 42003_2018_15_MOESM3_ESM.xlsx-D_R436H_untrt_vs_WT_untrt-ensembl_ID; 42003_2018_15_MOESM3_ESM.xlsx-D_R436H_untrt_vs_WT_untrt-symbol
Caption: The global response to FXR activation was maintained in NR**1**  Supplementary Data 1

Genes (19): ABCG5 ACSM2A ARMH1 BAIAP2L2 CYP1A1 CYP51A1 DEFA4 FABP3 FNDC5 GAST LCN9 MFAP3 MPPED1 PRODH2 RTP3 SPAG4 TNFSF14 TUBB8 UROC1
Column: 42003_2018_15_MOESM3_ESM.xlsx-E_R436H_trt_vs_WT_trt-ensembl_ID
Caption: The global response to FXR activation was maintained in NR**1**  Supplementary Data 1

Genes (21): ABCG5 ACSM2A ARMH1 BAIAP2L2 CYP1A1 CYP51A1 DEFA4 FABP3 FNDC5 GAST LCN9 MFAP3 MPPED1 MT-CO1 MT-CO2 PRODH2 RTP3 SPAG4 TNFSF14 TUBB8 UROC1
Column: 42003_2018_15_MOESM3_ESM.xlsx-E_R436H_trt_vs_WT_trt-symbol
Caption: The global response to FXR activation was maintained in NR**1**  Supplementary Data 1

Genes (304): AADAC ABCB11 ABCB4 ABLIM3 ACACB ACADSB ACOT12 ACSM2A ACSM2B ACY3 ADAM19 ADAMTS9 ADGRG2 ADH6 AFM AGR3 AGXT2 AKR1D1 ALDH1L1 ALDH8A1 ALDOB ANGPTL3 ANXA13 ANXA9 AOC3 APOC2 APOL6 AQP11 ARHGAP40 ASB9 BAAT BAIAP2L2 BATF BHMT BTBD19 C4BPA C4BPB C6 CAPN8 CCDC69 CCL20 CCN2 CCND1 CD244 CD4 CDK1 CDKN1C CDO1 CEACAM1 CFHR1 CFHR2 CFI CHRFAM7A CLDN1 CLDN14 CLDN19 COL22A1 CPN2 CPS1 CPT1A CRISPLD1 CSAG2 CTSO CX3CL1 CXCL12 CYP1A1 CYP2A6 CYP2S1 CYP3A4 CYP3A43 CYP3A7 CYP4F3 CYP51A1 CYP7A1 DCDC2 DEFA4 DERL3 DIO1 DUSP4 DUSP5 DUSP6 DUSP9 E2F1 ECM2 EGR1 EHHADH EPHA2 EPHX1 EPHX2 EPO EPS8L3 ERAP2 ESPL1 ETV4 ETV5 F11 F7 F9 FABP3 FABP6 FADS6 FAM110C FAM20C FCGR2B FCRLA FGF19 FNDC5 FOS FOXP3 FRAT1 FRRS1 FST GALK1 GALM GATM GBA3 GC GCNT3 GHRHR GIPR GLYATL1 GLYCTK GNMT GPD1 GPER1 GPLD1 GPR88 GRAMD1B GSTA2 GSTM4 HAAO HAL HAO2 HCAR2 HCAR3 HEPACAM2 HHLA2 HJV HOGA1 HP HPR HSD17B2 HSD17B6 HSPA6 HTR3B ID1 IER3 IKBKG IL2RG IL4R INPP1 INTS6L IQGAP3 IRAG2 ITIH3 ITLN1 KANK4 KATNBL1 KCTD12 KHK KLB KLHDC7A KLHL29 KLKB1 KNG1 LBP LCN9 LGI4 LOXL4 LPA LPAR6 LRP2 LRRC20 MAB21L4 MAFF MAGEA2 MAGEA2B MAOB MAT1A MBL2 MLXIPL MMD MMP1 MOGAT3 MPPED1 MR1 MRO MS4A18 MYCN NAGS NAT2 NAT8 NDRG2 NES NEU4 NR0B2 NR1I3 NUGGC ODC1 ODF2L ONECUT2 OPRK1 OSBP2 OSR1 OTC PBLD PCSK9 PDK4 PDZK1 PECR PFKFB1 PFKFB3 PIPOX PKLR PLK3 PTGS1 RAB26 RAB3B RAB3C RHBG ROS1 RTL9 RTN4RL2 RTP3 S100P SCN4A SCN7A SELENOP SEMA3C SEMA3D SERPINA10 SERPINA6 SERPINB9 SERPIND1 SERPINE1 SERPINI1 SGIP1 SHANK3 SHB SI SLC10A1 SLC16A10 SLC22A15 SLC22A25 SLC22A7 SLC22A9 SLC23A1 SLC26A1 SLC38A4 SLC45A3 SLC51A SLC51B SLC5A9 SLC6A19 SLCO4C1 SORBS2 SORD SPINK5 SPRED1 SPRED2 SPRY1 SPRY2 SPRY4 SPTLC3 SRPX2 SSTR1 STK32C SULT2A1 SUSD3 TAT TCEA2 TCEA3 TCEAL5 TCIM TDO2 TEF TENM1 TGFBI TM4SF18 TMC5 TMC6 TMC7 TMEM14A TMT1A TNFAIP8 TNFSF14 TOX3 TTPA UBE2L6 UGT2A3 UGT2B10 UGT2B11 UGT2B28 UGT2B4 UPK3A UROC1 VAMP5 VCAM1 VCAN VSIG10L VSNL1 WNT4 XPNPEP2 ZDHHC19
Column: 42003_2018_15_MOESM3_ESM.xlsx-F_KO_trt_vs_WT_trt-ensembl_ID; 42003_2018_15_MOESM3_ESM.xlsx-F_KO_trt_vs_WT_trt-symbol
Caption: The global response to FXR activation was maintained in NR**1**  Supplementary Data 1

Paper: PMC6123719
